Gene lists read by software from the paper's tables and supplementary files (Rummagene). Names were converted to human gene symbols, whatever the organism studied; row order is not kept.

Genes (5): JUN, MMP2, MMP9, COL1A1, MMP14
Column: 1475-2840-5-3.nxml--Aorta
Caption: 0.05 vs control were grouped as adhesion molecules, ECM proteins and proteases in Table **4**  Microarray analysis of fold-changes in aortic gene expression in diabetesMMP2MMP3MMP9MMP10MMP11MMP19Cathepsin GCathepsin EuPAR

Genes (6): MMP2, MMP3, MMP11, MMP19, MMP9, MMP10
Column: 1475-2840-5-3.nxml--Proteases

Paper: PMC1434726
